Paper: PMC5095003
Gene lists read by software from the paper's tables and supplementary files (Rummagene). Names were converted to human gene symbols, whatever the organism studied; row order is not kept.

Column: oncotarget-07-36321.nxml--3
Caption: Using total RNA isolated from A2780-pre-mir-2**1**  List of the 19 miR-21-3p predicted target genes using in silico analysis, and qPCR resultsGene SymbolBANPLIN28BCACNB4LOXTMEM47CCAR1MAGEL2ZNF608CDK6PDCD10ZFHX3DAB2IPRBPMSZNF217E2F7RCBTB1FBXO11SMAD7FYTTD1
Genes (19): BANP, CACNB4, CCAR1, CDK6, DAB2IP, E2F7, FBXO11, FYTTD1, LIN28B, LOX, MAGEL2, PDCD10, RBPMS, RCBTB1, SMAD7, TMEM47, ZFHX3, ZNF217, ZNF608
